Paper: PMC9373011 (part 3 of 3)
Source: Rummagene, which extracts columns of genes from supplementary tables. Genes are given as human symbols even where the study used another organism, and not in the table's order.

Column: DataSheet_7.xlsx-66-Unnamed_1
Caption: Click here for additional data file
Genes (37): ACP4 CDC14A CDC14B CDC25A CDC25B DNAJC6 DUSP10 DUSP11 DUSP14 DUSP18 DUSP22 DUSP23 DUSP3 DUSP5 MTM1 PTEN PTP4A1 PTP4A2 PTP4A3 PTPN1 PTPN12 PTPN13 PTPN22 PTPN5 PTPN6 PTPN7 PTPRB PTPRC PTPRG PTPRK PTPRO PTPRR RNGTT SSH1 SSH2 SSH3 UBASH3B

Column: DataSheet_7.xlsx-67-Unnamed_1
Caption: Click here for additional data file
Genes (74): ADA AIF1 ANXA1 ATAD5 BCL2 BCL6 BST1 CARD11 CCDC88B CCL19 CCL5 CCR2 CD209 CD24 CD274 CD38 CD3E CD40 CD55 CD81 CD86 CDKN1A CLCF1 CSF1 CSF1R CSF2RB EBI3 EFNB1 FCGR3A GPAM GPR183 HES1 HLA-DMB HMGB1 IGF1 IL12B IL12RB1 IL15 IL1A IL1B IL27RA IL6ST IL7 IRS2 JAK2 JAK3 LGALS9 LYN MAPK1 MEF2C MYD88 NCK1 NCK2 NCKAP1L NFATC2 OCSTAMP PDCD1LG2 PELI1 PNP PTPN22 PTPRC PYCARD RASAL3 RPS3 SASH3 SLC39A10 SLC7A1 TFRC TGFBR2 TICAM1 TLR4 TLR9 TNFSF9 VAV3

Column: DataSheet_7.xlsx-68-Unnamed_1
Caption: Click here for additional data file
Genes (32): ADAM10 ADAM8 AIF1 APP CCL3 CCL5 CCR2 CCR6 CD99 CXCL10 CXCL13 CXCL16 DOCK8 ECM1 F11R GPR183 ICAM1 IL27RA ITGA4 ITGB7 MYO1G PIK3CD PIK3CG PLEC PYCARD RIPOR2 S100A7 S1PR1 SLC12A2 SPN TNFSF14 XG

Column: DataSheet_7.xlsx-69-Unnamed_1
Caption: Click here for additional data file
Genes (25): ABAT ADTRP ALOX5 CD9 CEACAM1 CERS2 EDN1 F12 MMRN1 PDGFA PLAU PRKCD PTEN SERPINB2 SERPINE1 SERPINF2 SH2B3 SIGLEC10 SLC12A2 SMAD3 THBD THBS1 TNF TNR UBASH3B

Column: DataSheet_7.xlsx-70-Unnamed_1
Caption: Click here for additional data file
Genes (160): ACE ADORA2B AHR ANXA3 AP1G1 ARID5A ARRB2 ATAD5 BCL10 BCL3 BCL6 BCR BTK C1QA C1QB C1QBP C1QC C1R C2 C8G CADM1 CARD9 CBL CCL3 CCR2 CCR6 CD19 CD1A CD1E CD27 CD300A CD40 CD55 CD81 CD8A CD96 CEACAM1 CEBPG CFI CLCF1 CLEC7A CLU CR2 CSF2RB CTSC CTSH CX3CR1 CXCL6 DDX1 DHX36 DNASE1 DNASE1L3 DUSP22 ELANE FBXO38 FCER1G FCER2 FCGR3A FES FGR FUT7 GAB2 GAPT HFE HLA-DMA HLA-DMB HMCES HMGB1 HMOX1 HPRT1 ICAM1 IL10 IL12B IL12RB1 IL18R1 IL1B IL1R1 IL21R IL27RA IL4R INPP5D JAG1 JAGN1 JAK3 KIT KMT2E KMT5C LAMP1 LAT2 LGALS9 LIG4 LYN LYST MALT1 MILR1 MLH1 MSH6 MYD88 MYO1G NCKAP1L NDFIP1 NLRP3 NOD2 PARP3 PAXIP1 PIK3CD PIK3CG PIK3R6 PLCG2 PLEKHM2 PRAM1 PRF1 PRKCD PTAFR PTPN6 PTPRC RAB27A RABGEF1 RAC2 RASGRP1 RIF1 RIGI RNF168 RSAD2 S100A13 SASH3 SCIMP SLAMF6 SLAMF7 SNAP23 SNX6 SPHK2 STAP1 STAT6 STXBP3 TBX21 TCIRG1 TFRC TGFB1 THOC1 TICAM1 TLR4 TLR8 TNF TNFRSF1B TNFSF13 TP53BP1 TRAF2 TRAF3IP2 TREM1 TREM2 TREX1 TUBB4B TYROBP ULBP3 UNC13D UNG VAMP8 VAV1 ZBTB1

Column: DataSheet_7.xlsx-71-Unnamed_1
Caption: Click here for additional data file
Genes (100): ADA ADAM10 ADAM8 ADTRP AIF1 ANO6 ANXA1 APP BCR BDKRB1 BST1 C1QBP C3AR1 C5AR1 C5AR2 CCL19 CCL24 CCL3 CCL4 CCL5 CCL8 CCR1 CCR2 CCR6 CCR7 CD300A CD47 CD81 CD9 CD99 CHST2 CREB3 CSF1 CSF1R CX3CR1 CXCL10 CXCL13 DAPK2 DDT DOCK8 ECM1 EDN1 ELANE EMILIN1 FUT7 GAS6 GPR18 HMGB1 HMOX1 ICAM1 IL1A IL1R1 IL27RA IL6R ITGA4 JAM3 LBP LGALS3 LGALS9 LGMN LYN MAPK1 MCU MIA3 MMP14 MOSPD2 MPP1 MYD88 NCKAP1L NOD2 P2RX4 PADI2 PDGFD PLA2G7 PLCB1 PTAFR PTGER4 PYCARD RABGEF1 RAC1 RAC2 RHOG RHOH RIN3 RIPOR2 S100A7 SELE SELP SERPINE1 SLAMF8 SPN STAP1 STK10 THBS1 TNF TNFSF14 TREM2 VEGFB XG ZNF580

Column: DataSheet_7.xlsx-72-Unnamed_1
Caption: Click here for additional data file
Genes (25): ABHD5 ADCYAP1R1 ARF4 ARHGAP6 ARL1 C5AR1 CCL5 CD86 GNA15 GPR55 HRAS ITK KIT LPAR1 LPAR2 NR1H2 NR1H3 PDGFRB PHB1 PHB2 PLCB2 PTAFR RHOC S1PR4 SELE

Column: DataSheet_7.xlsx-73-Unnamed_1
Caption: Click here for additional data file
Genes (64): ATAD5 BCL10 BCL3 BCL6 BTK C1QA C1QB C1QBP C1QC C1R C2 C8G CARD9 CCR6 CD19 CD27 CD40 CD55 CD81 CFI CLCF1 CLU CR2 CSF2RB FCER1G FCER2 FCGR3A GAPT HLA-DMA HLA-DMB HMCES IL10 IL21R IL27RA IL4R INPP5D KMT5C LIG4 MLH1 MSH6 MYD88 NDFIP1 NOD2 PARP3 PAXIP1 PRKCD PTPN6 PTPRC RIF1 RNF168 STAT6 TBX21 TCIRG1 TFRC TGFB1 THOC1 TLR8 TNF TNFSF13 TP53BP1 TRAF3IP2 TREM2 TREX1 UNG

Column: DataSheet_7.xlsx-74-Unnamed_1
Caption: Click here for additional data file
Genes (171): ADA ADAM8 ADTRP AIF1 ALOX5 AMBRA1 ANXA1 AP3D1 ARG2 ASS1 BCL10 BCL6 BMP4 CARD11 CASP3 CAV1 CBFB CBLB CCDC88B CCL19 CCL5 CCR2 CCR7 CD209 CD24 CD27 CD274 CD300A CD3E CD44 CD47 CD55 CD81 CD83 CD86 CEACAM1 CHST2 CSK CX3CR1 DLG5 DOCK8 DUSP10 DUSP22 DUSP3 EBI3 EFNB1 EFNB2 ELANE EXT1 EZR F11R FCHO1 FGL2 FLOT2 FOXO3 FUT7 FYN GCNT1 GOLPH3 GPAM HES1 HFE HLA-DMA HLA-DMB HLX HMGB1 HSPH1 ICAM1 IDO1 IGF1 IL10 IL12B IL12RB1 IL15 IL1A IL1B IL27RA IL4R IL6ST IL7 IRAK1 ITGA4 ITGA5 ITGB1 ITGB7 JAK2 JAK3 KLF4 LAPTM5 LAX1 LEF1 LGALS1 LGALS3 LGALS9 LOXL3 LYN MALT1 MAP3K8 MIA3 MYB NCK1 NCK2 NCKAP1L NDFIP1 NFAT5 NFKBID NFKBIZ NKAP NLRP3 NOD2 NRARP PAG1 PDCD1LG2 PECAM1 PELI1 PIK3R6 PNP PODXL2 PPARA PRDX2 PRKAR1A PTAFR PTPN22 PTPN6 PTPRC PYCARD RAC2 RARA RASAL3 RASGRP1 RC3H2 RHOH RIPOR2 RPS3 RUNX3 S100A8 S100A9 SASH3 SDC4 SELE SELL SELP SELPLG SEMA4D SIRPA SIRPB1 SLC39A8 SLC7A1 SOCS1 SOCS6 SOX13 SOX4 SPN STK10 TARM1 TBX21 TFRC TGFBR2 TIPE2 TNF TNFRSF21 TNFSF14 TNFSF9 TWSG1 VAV1 VNN1 VSIG4 XBP1 ZBTB1 ZDHHC21 ZMIZ1

Column: DataSheet_7.xlsx-75-Unnamed_1
Caption: Click here for additional data file
Genes (22): AP1G1 ARRB2 CADM1 CD96 CEACAM1 CEBPG FCGR3A IL12B LAMP1 LGALS9 LYST PIK3R6 PLEKHM2 PTPN6 RAB27A RASGRP1 SLAMF6 SLAMF7 TUBB4B ULBP3 UNC13D VAV1

Column: DataSheet_7.xlsx-76-Unnamed_1
Caption: Click here for additional data file
Genes (211): ADA ADAM8 AHR AIF1 AMBRA1 ANXA1 AP1G1 AP3D1 ARG2 ATAD5 ATM AXL BCL10 BCL2 BCL6 BMP4 BST1 BTK CARD11 CASP3 CAV1 CBFB CBLB CCDC88B CCL19 CCL5 CCR2 CCR7 CD19 CD209 CD22 CD24 CD27 CD274 CD300A CD38 CD3E CD40 CD47 CD55 CD81 CD83 CD86 CDKN1A CEACAM1 CLCF1 CLEC7A CLPTM1 CSK DLG5 DOCK8 DUSP10 DUSP22 DUSP3 EBI3 EFNB1 EFNB2 FANCA FANCD2 FBXO7 FCGR3A FCHO1 FGL2 FGR FLOT2 FOXO3 FYN GAS6 GPAM GPR183 HES1 HFE HLA-DMA HLA-DMB HLX HMCES HMGB1 HSPH1 ID2 IDO1 IGF1 IL10 IL12B IL12RB1 IL15 IL15RA IL1A IL1B IL27 IL27RA IL4R IL6ST IL7 INPP5D IRF4 IRS2 JAK2 JAK3 KMT5C LAMP1 LAPTM5 LAX1 LEF1 LGALS1 LGALS3 LGALS9 LOXL3 LYN MALT1 MAP3K8 MAPK8IP1 MEF2C MERTK METTL3 MLH1 MMP14 MYB MYD88 NCK1 NCK2 NCKAP1L NDFIP1 NFAM1 NFATC2 NFKBID NFKBIZ NKAP NLRP3 NOD2 NRARP PAG1 PARP3 PAXIP1 PDCD1LG2 PELI1 PGLYRP1 PGLYRP2 PIK3R6 PKN1 PNP PRDM1 PRDX2 PRELID1 PRKAR1A PTPN22 PTPN6 PTPRC PYCARD RAC2 RARA RASAL3 RASGRP1 RC3H2 RHOH RIF1 RIPOR2 RPS3 RUNX3 SASH3 SDC4 SIRPA SIRPB1 SIT1 SLAMF8 SLC39A10 SLC46A2 SLC7A1 SOCS1 SOCS6 SOD1 SOS2 SOX13 SOX4 SPN STAT6 TARM1 TBC1D10C TBX21 TCF7 TFRC TGFB1 TGFBR2 THEMIS2 THOC1 TICAM1 TIPE2 TLR4 TLR9 TNFRSF1B TNFRSF21 TNFSF13 TNFSF14 TNFSF8 TNFSF9 TNIP2 TOX TP53BP1 TREX1 TWSG1 TYROBP VAV1 VAV3 VNN1 VSIG4 XBP1 XRCC6 ZBTB1 ZEB1 ZFP36L1 ZFP36L2 ZMIZ1

Column: DataSheet_7.xlsx-77-Unnamed_1
Caption: Click here for additional data file
Genes (59): ADAM10 AIF1 ANO6 BMPR2 C1QBP C3AR1 C5AR1 CCL19 CCL3 CCL4 CCL5 CCR1 CCR2 CCR6 CCR7 CREB3 CSF1 CSF1R CX3CR1 CXCL10 CXCL13 CXCR4 DAPK2 EDN1 GAS6 HMGB1 HSPB1 IL6R KDR LBP LGALS9 LGMN MAPK1 MCU MET MOSPD2 NCKAP1L NRP1 P2RX4 PDGFD PDGFRB PLA2G7 PRKD2 RAC1 RAC2 RIPOR2 S100A7 S1PR1 SERPINE1 SMAD3 STX3 SUCNR1 TGFB1 THBS1 TMSB4X TNFSF14 TREM2 VEGFB ZNF580

Column: DataSheet_7.xlsx-78-Unnamed_1
Caption: Click here for additional data file
Genes (89): ADAM10 ADAM8 ADTRP AIF1 ALOX5 ANO6 ANXA1 APP C1QBP C3AR1 C5AR1 CCL16 CCL19 CCL24 CCL3 CCL4 CCL5 CCL8 CCR1 CCR2 CCR5 CCR6 CCR7 CD47 CD99 CREB3 CSF1 CSF1R CX3CR1 CXCL10 CXCL13 CXCL16 CXCR1 CXCR2 CXCR4 DOCK8 ECM1 EPS8 EXT1 F11R FOLR2 FUT7 GAS6 GPR183 HMGB1 HSD3B7 ICAM1 IL27RA IL6R ITGA4 ITGB7 JAML LGALS3 LGALS9 LGMN LYN MAPK1 MIA3 MOSPD2 MYO1G NLRP12 PADI2 PDGFD PECAM1 PIK3CD PIK3CG PLA2G7 PLCB1 PLEC PTPRO PYCARD RIPOR2 RPS19 S100A12 S100A7 S1PR1 SERPINE1 SIRPA SLAMF8 SLC12A2 SPN STK10 TBX21 THBS1 TNF TNFRSF11A TNFSF14 TRPM2 XG

Column: DataSheet_7.xlsx-79-Unnamed_1
Caption: Click here for additional data file
Genes (34): ADAM10 ADAM8 AIF1 ANO6 APP C1QBP CCL3 CCL4 CCL5 CCR1 CCR2 CCR6 CCR7 CD47 CREB3 CX3CR1 CXCL10 CXCL13 DOCK8 GAS6 HMGB1 ITGA4 LGALS3 LGALS9 LGMN MOSPD2 PDGFD PLA2G7 PYCARD S100A7 SERPINE1 SPN TNF TNFSF14

Column: DataSheet_7.xlsx-80-Unnamed_1
Caption: Click here for additional data file
Genes (28): C1QC CCL3 CDK6 CEACAM1 CIB1 CUL4A GPR137B GPR55 GPR68 HOXA9 HSPA9 INPP5D LDB1 LTF LYN MAFB MYC NF1 NFKBIA PAF1 PF4 RARA RBM15 TLR4 TRIB1 UBASH3B ZBTB46 ZFP36L1

Column: DataSheet_7.xlsx-81-Unnamed_1
Caption: Click here for additional data file
Genes (131): A2M ADA APPL2 BCL10 BCL2 BLNK BTK C1QA C1QB C1QBP C1QC C1R C2 C3AR1 C5AR1 C5AR2 C8G CACNB3 CARD11 CASP6 CBLB CCR7 CD19 CD22 CD300A CD38 CD47 CD55 CD59 CD79A CD81 CD8A CEACAM1 CFB CFD CFI CFP CLEC6A CLEC7A CLU CR2 CREBBP CSK DGKZ DUSP22 DUSP3 EIF2B1 EIF2B2 EZR FCER1G FCHO1 FGR FYB1 FYN GPS2 HCK HMGB1 HRAS IKBKB IL1B INPP5D ITK KCNN4 KLHL6 LAPTM5 LAT2 LAX1 LCP2 LGALS3 LIMK1 LPXN LYN MALT1 MAPK1 MEF2C MS4A1 MYO1G NCKAP1L NFAM1 NFATC2 NFKBID NFKBIZ NLRC4 NOD2 NONO PAK1 PDE4B PDE4D PHB1 PHB2 PIK3CD PLA2G6 PLCG2 PLCL2 PRAM1 PRKCB PRKCD PRKCE PRKCH PRKD2 PSEN1 PSPC1 PTPN22 PTPN6 PTPRC PVRIG PYCARD RABGEF1 RC3H2 RGCC RPS3 SFPQ SH2B2 SLC39A10 SPG21 STAP1 TBK1 THEMIS2 TLR4 TNFRSF21 TREM2 TREX1 TYROBP UBE2N VAV1 VAV3 VSIG4 XRCC5 XRCC6 ZBP1 ZNFX1

Column: DataSheet_7.xlsx-82-Unnamed_1
Caption: Click here for additional data file
Genes (114): AHR AP1G1 ARID5A ARRB2 ATAD5 BCL10 BCL3 BCL6 BTK C1QA C1QB C1QBP C1QC C1R C2 C8G CADM1 CARD9 CCR2 CCR6 CD19 CD1A CD1E CD27 CD40 CD55 CD81 CD8A CD96 CEACAM1 CEBPG CFI CLCF1 CLU CR2 CSF2RB CTSC CTSH DUSP22 FBXO38 FCER1G FCER2 FCGR3A FUT7 GAPT HFE HLA-DMA HLA-DMB HMCES HMGB1 HPRT1 ICAM1 IL10 IL12B IL12RB1 IL18R1 IL1B IL1R1 IL21R IL27RA IL4R INPP5D JAG1 KMT5C LAMP1 LGALS9 LIG4 LYST MALT1 MLH1 MSH6 MYD88 MYO1G NCKAP1L NDFIP1 NLRP3 NOD2 PARP3 PAXIP1 PIK3R6 PLEKHM2 PRF1 PRKCD PTPN6 PTPRC RAB27A RASGRP1 RIF1 RNF168 RSAD2 SASH3 SLAMF6 SLAMF7 STAT6 TBX21 TCIRG1 TFRC TGFB1 THOC1 TLR8 TNF TNFRSF1B TNFSF13 TP53BP1 TRAF2 TRAF3IP2 TREM2 TREX1 TUBB4B ULBP3 UNC13D UNG VAV1 ZBTB1

Column: DataSheet_7.xlsx-83-Unnamed_1
Caption: Click here for additional data file
Genes (18): C3AR1 C5AR1 CCL3 CCL5 CD81 CD9 CSF1 CSF1R CX3CR1 DDT EMILIN1 MAPK1 MMP14 P2RX4 SLAMF8 STAP1 THBS1 TREM2

Column: DataSheet_7.xlsx-84-Unnamed_1
Caption: Click here for additional data file
Genes (198): ABI2 ABI3 ACE ACHE ACTB ACTN1 ACVRL1 ADAM10 ADGRF1 AGRN ALS2 ANK3 APC APP ARF4 ARF6 ARHGAP22 ARHGAP6 ARHGEF7 ARL2 ARVCF BAIAP2 BCL2 BCR C1QA C1QB C1QC C5AR1 CACNB1 CACNB2 CACNB3 CAMK1 CAV1 CCM2 CD9 CDC20 CDH1 CDH10 CDK5R1 CFL1 CLDN12 CLN3 CLSTN1 CNTNAP1 COL17A1 CSF1R CSK CTBP2 CTTN CTTNBP2 CX3CR1 CXADR DBN1 DBNL DHX36 DLC1 DLG4 DLG5 DOCK10 DST DTNBP1 DUSP22 DUSP3 EEF2K EFNA1 EFNB2 EIF4G1 EPB41L3 EPHA2 EXT1 F11R F2R FBF1 FLNA FSCN1 FYN FZD1 GHSR GJB2 GPHN HEG1 HIPK1 IGF1R IKBKB IL10 IL10RA IL1B IL1RAP IQSEC1 ITGA5 ITGA6 JAM3 KDR LAMC1 LDB1 LGMN LRFN3 LRFN4 LRP4 LRP8 LRRC24 LRRK2 LRRN3 LSR MACF1 MAP4K4 MAPK14 MEF2C MMP14 MTSS1 MYADM MYO1C MYO9A NEDD4 NEURL1 NLGN2 NLGN3 NPHP1 NPHP4 NPTN NRG1 NRP1 NRP2 NRXN2 NUMB NUMBL OBSL1 OCEL1 PCDH8 PEAK1 PECAM1 PFN1 PGRMC1 PIN1 PIP5K1A PKP4 PLEC PLXNB1 PLXNB2 PLXND1 PPFIA1 PPFIBP1 PPFIBP2 PRKACA PRKCA PRKCH PSEN1 PTEN PTPRK PTPRO RAC1 RAMP2 RAPGEF1 RAPGEF2 RCC2 RHOC ROCK2 S100A10 SDC4 SDCBP SDF4 SEMA4A SEMA4D SETD5 SH3BP1 SHANK3 SIPA1L1 SLC1A1 SLK SMAD3 SNAI1 SNTA1 SORBS1 SPOCK2 SRGN SYN1 SYNGAP1 TANC1 TANC2 TEK TESK2 TGFB1 TGFBR1 THBS1 THSD1 TJP3 TLN1 TLR2 TNF TNR TREM2 UNC13B VCL VMP1 WHAMM WHRN ZC4H2 ZDHHC2

Column: DataSheet_7.xlsx-85-Unnamed_1
Caption: Click here for additional data file
Genes (45): APP ARHGEF2 BCL2 BCL6 BIN1 BMP4 CDK5R1 CDK5RAP2 CDK5RAP3 CDON CTDSP1 DIXDC1 EIF4G1 FOXO3 GDPD5 HES1 HEY2 HEYL ID2 IMPACT JAG1 KCTD11 LRRK2 MAP3K13 MEF2C MIB1 MYCL NGF NOTCH3 NREP PRPF19 RAP1GAP RARA RMP64 SOCS2 TCF12 TCF4 TGIF2 TIAM1 WDR62 ZC4H2 ZEB1 ZFHX2 ZFHX3 ZHX2

Column: DataSheet_7.xlsx-86-Unnamed_1
Caption: Click here for additional data file
Genes (223): ADA ADAM8 AIF1 AMBRA1 ANXA1 AP3D1 ARG2 AZI2 BCL10 BCL2 BCL3 BCL6 BMP4 CADM1 CARD11 CASP3 CAV1 CBFB CBLB CCDC88B CCL19 CCL5 CCND3 CCR2 CCR6 CCR7 CD151 CD209 CD24 CD27 CD274 CD300A CD3E CD3G CD44 CD47 CD48 CD55 CD81 CD83 CD86 CD8A CDH26 CDK6 CEACAM1 CLEC4A CLEC4D CLEC4E CLEC7A CLPTM1 CSK CTPS1 CXADR DDOST DLG5 DOCK8 DUSP10 DUSP22 DUSP3 EBI3 EFNB1 EFNB2 ELF4 ENTPD7 FANCA FANCD2 FCER1G FCHO1 FGL2 FKBP1A FLOT2 FOXO3 FUT7 FYN FZD7 FZD8 GPAM GPHRA GPR18 GPR183 GSN HES1 HFE HLA-DMA HLA-DMB HLX HMGB1 HSH2D HSPH1 ICAM1 IDO1 IGF1 IL10 IL12B IL12RB1 IL15 IL18R1 IL1A IL1B IL27 IL27RA IL4R IL6R IL6ST IL7 IRF4 ITK JAK2 JAK3 JAML KDELR1 KIF13B KIT LAPTM5 LAX1 LCP1 LEF1 LFNG LGALS1 LGALS3 LGALS9 LIG4 LOXL3 LYN MAFB MALT1 MAP3K8 MAPK8IP1 METTL3 MTOR MYB NCAPH2 NCK1 NCK2 NCKAP1L NCSTN NDFIP1 NFKBID NFKBIZ NKAP NLRP3 NOD2 NRARP PAG1 PDCD1LG2 PELI1 PIK3CD PIK3CG PIK3R6 PNP PPP3CA PRDM1 PRDX2 PRELID1 PREX1 PRKAR1A PSEN1 PTGER4 PTPN22 PTPN6 PTPRC PYCARD RAB27A RAC2 RARA RASAL3 RASGRP1 RC3H2 RELB RHOH RIPOR2 RPS3 RSAD2 RUNX2 RUNX3 SASH3 SDC4 SEMA4A SIRPA SIRPB1 SIT1 SLAMF6 SLAMF7 SLC11A1 SLC46A2 SLC7A1 SMAD3 SOCS1 SOCS6 SOD1 SOS2 SOX13 SOX4 SPN STAT3 STAT6 TARM1 TBX21 TCF7 TCIRG1 TFRC TGFBR2 TIPE2 TNFRSF1B TNFRSF21 TNFSF14 TNFSF8 TNFSF9 TOX TRAF3IP2 TREML2 TREX1 TWSG1 VAV1 VNN1 VSIG4 WDFY4 XBP1 ZBTB1 ZEB1 ZFP36L1 ZFP36L2 ZMIZ1

Column: DataSheet_7.xlsx-87-Unnamed_1
Caption: Click here for additional data file
Genes (53): ABAT ACE ACVRL1 ADRA1B ADRB2 ADRB3 ATP1A1 ATP6AP2 BBS4 BDKRB1 BMPR2 CPA3 CTSZ ECE1 EDN1 EXT1 EXT2 F2R GAS6 GCGR GCH1 GNA11 GSK3A HMOX1 ID2 KCNK6 KLK1 LRP5 NAV2 P2RX1 P2RX4 PDE4D PLCB3 PPARA PPARG PTAFR PTGS1 PTGS2 PTPRO RAMP2 RASL10B RPS6KA2 SCPEP1 SERPINF2 SGK1 SMAD3 SNX5 SOD1 SUCNR1 TBXA2R TNF TPM1 TRPV1

Column: DataSheet_7.xlsx-88-Unnamed_1
Caption: Click here for additional data file
Genes (142): ACE ADA AHR AIF1 ANXA1 ARG2 ATAD5 ATM AZI2 BCL2 BCL6 BMP4 BST1 BTK CADM1 CARD11 CASP3 CBLB CCDC88B CCL19 CCL5 CCL8 CCND3 CCR2 CD151 CD180 CD19 CD209 CD22 CD24 CD274 CD300A CD38 CD3E CD40 CD55 CD79A CD81 CD86 CDKN1A CLCF1 CLU CR2 CSF1 CSF1R CSF2RB CTPS1 DLG5 DOCK8 EBI3 EFNB1 ELF4 FCGR3A FLT3 FYN GAPT GPAM GPR183 GSTP1 HELLS HES1 HHEX HLA-DMB HMGB1 HPRT1 IDO1 IGF1 IL10 IL12B IL12RB1 IL15 IL1A IL1B IL27 IL27RA IL6ST IL7 IMPDH2 INPP5D IRS2 JAK2 JAK3 KIT LEF1 LGALS3 LGALS9 LYN MALT1 MAPK1 MAPK8IP1 MEF2C MS4A1 MYD88 NCK1 NCK2 NCKAP1L NCSTN NDFIP1 NFATC2 OCSTAMP PDCD1LG2 PELI1 PIK3CG PKN1 PLCL2 PNP PRDX2 PRKAR1A PRKCD PTPN22 PTPN6 PTPRC PYCARD RAC2 RASAL3 RASGRP1 RC3H2 RPS3 SASH3 SDC4 SLC11A1 SLC39A10 SLC7A1 SOS2 SPN TBK1 TCIRG1 TFRC TGFBR2 TICAM1 TLR4 TLR9 TNFRSF1B TNFRSF21 TNFSF14 TNFSF8 TNFSF9 TREM2 TWSG1 TYROBP VAV3 VSIG4

Column: DataSheet_7.xlsx-89-Unnamed_1
Caption: Click here for additional data file
Genes (17): CCL5 IFIH1 IFIT1 IFIT5 ILF3 INPP5K ISG15 LTF MORC2 MPHOSPH8 N4BP1 OAS2 RNASEL RSAD2 TNF ZC3HAV1 ZNFX1

Column: DataSheet_11.xlsx-Sheet1-gene_name
Caption: Click here for additional data file
Genes (667): A2M ABCA10 ABCA3 ABCA6 ABHD14B ABHD17C ABI3 ABRAXAS1 ACAA2 ACRBP ACSS1 ACTB ACTG1 ACTR2 ADA ADAM10 ADPRS ADRB3 AGFG1 AHCY AHNAK AIF1 AIMP1 AKAP9 AKR7A2 ALDH4A1 ALDH9A1 ALDOC AMPD3 ANKLE1 ANKRD11 ANTXR2 ANXA2 ANXA3 ANXA4 ANXA5 AP4B1 AP5S1 APBB3 APP APRT ARAF ARF3 ARGLU1 ARHGAP12 ARHGAP17 ARHGAP18 ARHGAP26 ARHGAP32 ARHGAP5 ARHGDIA ARHGEF39 ARID5B ARL2 ARMC6 ASRGL1 ATF7 ATG101 ATP1A1 ATP1B3 ATP5F1C ATP5F1D ATP5MC1 ATP5MC2 ATP5MC3 ATP5MG ATP5PB ATP5PD ATP6V1G1 ATP7A B2M B3GNT3 BACE1 BANK1 BCL2A1 BCL2L13 BCL2L15 BHLHE40 BIN1 BIN3 BLNK BPHL BRI3 BST1 BTBD1 BTF3 C1QA C1QB C1QC C1R C2 CALHM6 CALM2 CALR CAPG CAPN2 CASP4 CAVIN3 CCAR1 CCDC170 CCDC25 CCL3 CCND3 CCNG1 CCNI CCR1 CD14 CD180 CD1E CD300H CD44 CD48 CD63 CD68 CD74 CD79A CDC42BPB CDK10 CDKL2 CEBPD CELF1 CEP89 CFAP298 CFAP36 CFD CFI CFL1 CFP CHI3L1 CHPT1 CHURC1 CIP2A CKB CKS2 CLASP1 CLDND1 CLEC4A CLEC4D CLEC4E CLEC6A CLTA COTL1 COX14 COX4I1 CPAP CPM CRIP1 CROT CRTAP CRYZL1 CSF3R CSKMT CST3 CTNNAL1 CTSB CTSC CTSH CTTNBP2 CX3CR1 CXCL2 CYB5R3 CYBB CYFIP1 CYP51A1 CYSTM1 DAP DCAKD DCTN2 DDX5 DHRS13 DHRS4 DHX9 DKC1 DNAJC18 DNASE1L3 DNASE2 DNLZ DPCD DTNBP1 DUSP1 DUSP2 ECE1 EEF1A1 EEF1B2 EEF1D EEF1G EEF2 EFHD2 EHD4 EIF3E EIF3F EIF3G EIF3M EIF4A1 ELAPOR1 ELAVL1 ELK4 EMC9 EME1 EMILIN2 EMP3 ENO1 ENO3 ENTR1 EP400 EPB41 EPHX1 EPS8L2 ERCC6 ERP29 EVA1B EVA1C EVI2A EXO5 EZR F13A1 F5 FAM107B FAM120A FAM13B FAM193B FAM89B FAU FBP1 FCER1G FCER2 FCGR3A FCGRT FCN1 FGD2 FGL2 FH FHL3 FKBP1A FKBP3 FLNA FTH1 FTL FUOM FXYD5 GAB3 GAPDH GAS2L1 GAS7 GATD3 GDA GINS3 GLO1 GLRX5 GNG11 GNG12 GNG5 GNPDA2 GOLPH3 GPBAR1 GPX1 GPX4 GRB2 GRN GSN GSPT2 GSTP1 GUCY1B1 GYPC H2AJ HIPK3 HMGB1 HMGCS1 HMOX1 HP HPRT1 HSP90AB1 HSPE1 HTRA2 IBTK ID3 IDH2 IER3IP1 IFFO1 IFI30 IFT27 IL13RA1 IL17RA IL1B IL1R1 IL1R2 IL1RN IL6R INTS13 INTS14 IQCC IQGAP1 ITGA2B ITGA4 ITGAL ITGB1 ITPR2 JAK2 JAML JUN JUNB KAT6A KCNK17 KCTD3 KDELR1 KDM4C KLF13 KLF4 KLF6 KPNA1 KPNA6 KRAS LACTB LAMP1 LAMTOR1 LBR LCOR LDHA LENG9 LGALS1 LGALS9 LGMN LHPP LIPA LMO4 LRP1 LRRC25 LSR LTB4R LY75 LY9 LYRM4 LYZ MAGED1 MAN2B1 MAP3K6 MAPKAP1 MARCHF1 MARCHF3 MARCKS MARCKSL1 MARVELD1 MBNL1 MBOAT7 MED25 MED26 MEX3D MFNG MGST1 MGST3 MICOS13 MICU1 MINDY1 MKKS MLYCD MMAB MMP19 MOCS1 MORF4L2 MPI MPP1 MPST MRC1 MRFAP1L1 MS4A7 MT-CO1 MT-CO2 MT-CO3 MT-CYB MT-ND2 MTCH1 MTDH MTMR4 MVB12B MVD MVP MX2 MYADM MYH9 MYL6 MYO1G NAAA NACA NAGLU NBN NCEH1 NCF1 NCK1 NCKAP5L NCOA6 NDRG1 NDUFA10 NDUFA5 NDUFS2 NECAP2 NEMF NEURL1 NFAM1 NFE2 NFIX NIBAN1 NIPSNAP2 NME2 NOD1 NPAS2 NPC2 NPLOC4 NPM3 NR1H3 NRXN2 NSL1 NUDT16 OAZ1 OAZ2 OBSL1 OSBPL1A OSBPL7 OTULINL P4HB P4HTM PAGR1 PARG PARN PARVB PCGF1 PCNP PDCD4 PDXK PEBP1 PECAM1 PEDS1 PFKP PFN1 PGA5 PGD PGK1 PGM3 PGRMC1 PIKFYVE PILRA PIM1 PIN1 PLA2G4B PLA2G7 PLAC8 PLBD1 PLEKHO1 PLIN2 PLXNC1 PNP POLR3B POP4 PPIB PPM1A PPP1R18 PPP2R1A PPP4R2 PPT1 PRELID1 PREX1 PRPF19 PRR14 PRR5 PSAP PSMA6 PSMB10 PSME1 PSME2 PTGFRN PTMS PTPN11 PTPRC PUF60 QDPR RAB12 RAB1A RAB24 RAB2A RAB32 RABAC1 RAC1 RACGAP1 RACK1 RAMP2 RAP1B RAPGEF2 RBBP8 RBM25 RBX1 RCC2 RENBP RET RETN RFXANK RGS10 RIOX1 RNASE4 RNASE6 RNF123 RNF181 ROGDI RPRD1A RRAGC RRBP1 RSPRY1 RSRC1 RTRAF RYK S100A10 S100A12 S100A4 S100A8 S100A9 SART1 SAT1 SCRIB SDC3 SDHAF2 SDHD SEC61B SELENOP SELL SELPLG SERPINB1 SGTB SH3BGRL SH3BGRL3 SH3BP1 SH3GLB1 SHISA5 SHMT2 SHTN1 SIDT2 SLAMF6 SLAMF8 SLC12A7 SLC25A3 SLC25A6 SLC2A13 SLC31A2 SLC45A4 SLC46A2 SLC4A4 SLC71A1 SLC9A9 SMC2 SMIM3 SMS SNAP23 SNRPC SNX10 SNX14 SNX17 SNX24 SNX5 SNX8 SOD1 SP3 SPCS1 SPTBN4 SQLE SREK1 SRGAP2 SRGN SSR2 SSR4 ST6GALNAC2 STAT4 STING1 STX11 STX2 SUB1 SULT1A1 SUPT6H TAB1 TAGLN2 TALDO1 TBC1D10A TBC1D2B TBC1D31 TBC1D4 TCN2 TEX10 TFEC TGFBI TKT TLR2 TLR4 TLR6 TMA7 TMED10 TMEM106A TMEM135 TMEM183A TMEM51 TMEM68 TMSB10 TMSB4X TMX1 TNFRSF13C TNFRSF1A TNIP1 TOMM22 TPCN1 TPI1 TPT1 TRAF3IP3 TREM2 TREML2 TRIM36 TRIP10 TRIT1 TRMT1L TROAP TSC22D1 TSC22D2 TSEN54 TSPAN33 TSPO TST TTLL4 TXNDC2 TYMS TYROBP UBA52 UBALD2 UBB UBD UBE2E2 UBE2J1 UBOX5 UQCRFS1 UQCRH URI1 USF2 USP49 USP9X UTP14A UTP15 VAC14 VAT1 VAV3 VCAN VCP VDAC1 VIM VMP1 VNN2 WDR26 XDH XPNPEP1 XPNPEP2 YTHDC1 ZBTB32 ZBTB47 ZC3H10 ZCCHC13 ZDHHC1 ZEB2 ZFP36L2 ZNF362 ZNF438 ZNF524 ZNF527 ZNF609 ZSWIM8 ZYX
